Paper: PMC3807250
Source: Rummagene, which extracts columns of genes from supplementary tables. Genes are given as human symbols even where the study used another organism, and not in the table's order.

Column: v1.xml-Table_1-Gene
Genes (8): MRE11 MEN1 TNKS TEP1 TNKS2 RECQL5 TERT TERF2
